Paper: PMC5587505
Source: Rummagene, which extracts columns of genes from supplementary tables. Genes are given as human symbols even where the study used another organism, and not in the table's order.

Column: v1.xml-Table_1-Minimal_p_value
Genes (8): CHRNA10, CHRNA2, CHRNA4, CHRNA7, CHRNA9, CHRNB3, CHRNE, CHRNG

Column: v1.xml-Table_3-Gene_region
Genes (8): CHRNA1, CHRNA10, CHRNA2, CHRNA4, CHRNA7, CHRNA9, CHRNB2, CHRNE

Column: v1.xml-Table_4-Gene
Genes (8): CHRNA1, CHRNA10, CHRNA5, CHRNB1, CHRNB3, CHRNB4, CHRNE, CHRNG
